Paper: PMC7402202
Source: Rummagene, which extracts columns of genes from supplementary tables. Genes are given as human symbols even where the study used another organism, and not in the table's order.

Column: v1.xml-Table_1-Unnamed_0
Genes (7): ADAR, SAMHD1, TREX1, RNASEH2A, RNASEH2B, RNASEH2C, IFIH1
